Gene lists read by software from the paper's tables and supplementary files (Rummagene). Names were converted to human gene symbols, whatever the organism studied; row order is not kept.

Genes (8): ARIH1, CFP, CRYGD, HAL, MOS, PER1, PIM1, RASL12
Column: ndt-10-2339.nxml--Comparators
Caption: four RCTs14–17 in the meta-analysis for carpipramine, six18–23 for clocapramine, and five5–7,18,24 for mosapramine (**Table 1**)  Study, patient, and treatment characteristics of the included randomized controlled trialsCFPOXYPENPIMBPDHAL, PPZMOSRISSULARICCPHALPERQUE

Paper: PMC4266422
